Paper: PMC8863825
Gene lists read by software from the paper's tables and supplementary files (Rummagene). Names were converted to human gene symbols, whatever the organism studied; row order is not kept.

Column: 41598_2022_6956_MOESM1_ESM.docx-1-Target_gene
Caption: assessed as healthy (without any of the CV risk factor described in Supplementary Table **S1**)  Supplementary Information
Genes (26): FOXP1, TMEM185B, FOXP2, DIXDC1, FBXO33, FLRT3, MEIS2, CHD1, MSANTD3, GALNT7, MTMR4, HYCC2, SOX6, CREBRF, CDK14, KITLG, PLAG1, LCOR, CADM1, SORCS1, MSL2, ZBTB34, NPAS3, SATB1, PDE7A, LIN28B
